Paper: PMC5771986
Gene lists read by software from the paper's tables and supplementary files (Rummagene). Names were converted to human gene symbols, whatever the organism studied; row order is not kept.

Column: v1.xml-Table_1-Gene_ID
Genes (12): BGLAP, CEBPA, FGF2, GAPDH, HIF1A, KDR, PDGFB, POU5F1, PPARG, SPARC, VEGFA, ZFP42
